Source: Rummagene, which extracts columns of genes from supplementary tables. Genes are given as human symbols even where the study used another organism, and not in the table's order.

Genes (14): B2M, CFI, HLA-E, NDC1, NLRC5, PSMB8, SOCS3, TAP1, TNFSF10, TOM1L2, TRIM69, URI1, VMP1, VRK2
Column: hc9-8-e0496.nxml-TABLE_2-Gene

Paper: PMC11262819
